Paper: PMC12374992
Source: Rummagene, which extracts columns of genes from supplementary tables. Genes are given as human symbols even where the study used another organism, and not in the table's order.

Column: 41467_2025_63296_MOESM1_ESM.pdf-1-Unnamed_5
Genes (37): TOPAZ1, TLNRD1, SACK1H, CRB1, TENM3, ADA2, NPAS1, XBP1, MYOF, SPP2, XIRP2, ZSWIM6, ACHE, HIVEP2, STARD13, PKN1, FNIP1, SGK1, NAV3, OR51V1, KBTBD11, ZFHX2, TIMM29, PCDHGB4, ADH1B, PTGDR, NR2F2, MCTP2, MYT1L, SRRM4, TMTC1, BSN, ARHGEF10L, CHRD, ALCAM, OR4A15, DOCK5
